Paper: PMC8104301
Gene lists read by software from the paper's tables and supplementary files (Rummagene). Names were converted to human gene symbols, whatever the organism studied; row order is not kept.

Column: v1.xml-Table_1-Gene_Name
Genes (8): DNAJA2, HSPA9, LDHA, LSM14A, PCBP1, PKM, RPL19, RPS25
